Paper: PMC4440918
Gene lists read by software from the paper's tables and supplementary files (Rummagene). Names were converted to human gene symbols, whatever the organism studied; row order is not kept.

Column: v1.xml-Table_1-Transcript
Genes (5): ABCA1 FAS LDLR YWHAZ SREBF2
